Paper: PMC9019154
Gene lists read by software from the paper's tables and supplementary files (Rummagene). Names were converted to human gene symbols, whatever the organism studied; row order is not kept.

Column: Data_Sheet_1.docx-3-Target_gene
Caption: were obtained from HC. Baseline characteristics of participants at intestinal biopsy are shown in **Supplementary Table 1**  Click here for additional data file
Genes (19): ACTB CCL2 CCL20 CCL3 CCL4 CCL8 CXCL1 CXCL10 CXCL11 CXCL2 CXCL3 GAPDH ICAM1 IL10 IL26 MMP2 MMP8 MMP9 TGFB1
